Paper: PMC7058826
Gene lists read by software from the paper's tables and supplementary files (Rummagene). Names were converted to human gene symbols, whatever the organism studied; row order is not kept.

Column: main.nxml--Gene
Caption: with LTL at a level of genome-wide statistical significance (p < 5 × 10−8, **Table 1**)  Independent Variants Associated with LTL at Genome-Wide Significance (5x10−8)PARP1TERCNAF1TERTPOT1STN1 (OBFC1)ATMDCAF4MPHOSPH6ZNF208RTEL1/STMN3RTEL1RTEL1/ZBTB46SENP7MOB1BCARMIL1PRRC2ATERF2RFWD3
Genes (15): ATM, CARMIL1, DCAF4, MOB1B, MPHOSPH6, NAF1, PARP1, POT1, PRRC2A, RFWD3, RTEL1, SENP7, TERF2, TERT, ZNF208

Column: mmc2.xlsx-Table_S5-Unnamed_2
Caption: a calibrator sample or by quantifying against a standard curve, depending on the laboratory (**Table S1**)  Document S2. Tables S1–S18
Genes (10): ATM, DCAF4, MPHOSPH6, NAF1, PARP1, POT1, RTEL1, TERT, TYMS, ZNF208

Column: mmc2.xlsx-Table_S6-Unnamed_3
Caption: a calibrator sample or by quantifying against a standard curve, depending on the laboratory (**Table S1**)  Document S2. Tables S1–S18
Genes (41): ACYP2, ANKDD1A, ASB13, ATF7IP, ATM, ATP8B4, CACNA1H, CALM1, CARMIL1, CD247, CDCA4, CEP295, COX6C, CSMD1, DCAF4, DCLK2, IFNL2, KRTAP10-4, MAGI3, MPHOSPH6, NAF1, NMRK2, PARP1, POT1, PROKR2, RFWD3, RTEL1, SENP7, SHISAL1, SMUG1, STMN3, TENT2, TERF2, TERT, TK1, TYMS, UBE2D2, UNC13C, UNC80, ZBTB46, ZNF208

Column: mmc2.xlsx-Table_S7-Unnamed_4
Caption: a calibrator sample or by quantifying against a standard curve, depending on the laboratory (**Table S1**)  Document S2. Tables S1–S18
Genes (42): ACYP2, ANKDD1A, ASB13, ATF7IP, ATM, ATP8B4, CACNA1H, CALM1, CARMIL1, CD247, CDCA4, CEP295, COX6C, CSMD1, DCAF4, DCLK2, IFNL2, KRTAP10-4, MAGI3, MPHOSPH6, NAF1, NMRK2, PARP1, POT1, PROKR2, PRRC2A, RFWD3, RTEL1, SENP7, SHISAL1, SMUG1, STMN3, TENT2, TERF2, TERT, TK1, TYMS, UBE2D2, UNC13C, UNC80, ZBTB46, ZNF208

Column: mmc2.xlsx-Table_S8-Unnamed_20
Caption: a calibrator sample or by quantifying against a standard curve, depending on the laboratory (**Table S1**)  Document S2. Tables S1–S18
Genes (66): ACTRT3, ALDH6A1, ANKDD1A, ASB13, ATM, ATP8B4, BKGD, C11orf65, CALM1, COQ6, CSMD1, DAPK3, DCAF4, DCK, DCLK2, ENOSF1, ENTPD5, FAM161B, GLG1, GMEB2, GPR132, GPR37, IMPG2, KRTAP10-4, LIN52, LRRC34, MAGI3, MOB1B, MPHOSPH6, MROH8, MTFMT, MYNN, NAF1, NMRK2, NPAT, PAPLN, PARP1, POGLUT3, POT1, POU2F1, PSEN1, PTGR2, RBL1, RBM25, RFWD3, RTEL1, SENP7, SHISAL1, SMCO4, SPG21, STMN3, TENT2, TERF2, TERT, TK1, TMED6, TSPEAR, TSPYL6, TYMS, UBE2D2, UNC80, ZBTB46, ZFYVE1, ZNF208, ZNF257, ZNF410

Column: mmc2.xlsx-Table_S8-Unnamed_21
Caption: a calibrator sample or by quantifying against a standard curve, depending on the laboratory (**Table S1**)  Document S2. Tables S1–S18
Genes (81): ACTRT3, ALDH6A1, ANKDD1A, APOM, ASB13, ATM, ATP8B4, BAG6, BBOF1, BKGD, C11orf65, CALM1, CARMIL1, CDCA4, CEP295, COQ6, COX6C, CSMD1, CSNK2B, DAPK3, DCAF4, DCK, DCLK2, ENOSF1, ENTPD5, FAM161B, FHDC1, GLG1, GMEB2, GPR132, GPR37, IFNL2, IMPG2, KRTAP10-4, LIN52, LRRC34, MAGI3, MOB1B, MPHOSPH6, MROH8, MTFMT, MYNN, NAF1, NMRK2, NPAT, PAPLN, PARP1, POGLUT3, POT1, POU2F1, PRRC2A, PSEN1, PTGR2, RBL1, RBM25, RFWD3, RTEL1, SENP7, SHISAL1, SMCO4, SMUG1, SPG21, STMN3, STN1, TBC1D22B, TERF2, TERT, TK1, TMED6, TRMT10C, TSPEAR, TSPYL6, TYMS, UBE2D2, UNC13C, UNC80, ZBTB46, ZFYVE1, ZNF208, ZNF257, ZNF410

Column: mmc2.xlsx-Table_S10-Unnamed_6
Caption: a calibrator sample or by quantifying against a standard curve, depending on the laboratory (**Table S1**)  Document S2. Tables S1–S18
Genes (10): CEP295, DCAF4, LRRC34, MPHOSPH6, NAF1, PARP1, RTEL1, SENP7, ZBTB46, ZFYVE1

Column: mmc2.xlsx-Table_S11-Unnamed_6
Caption: a calibrator sample or by quantifying against a standard curve, depending on the laboratory (**Table S1**)  Document S2. Tables S1–S18
Genes (51): ACAT1, ANKDD1A, AP4B1, ATF6B, ATM, ATP8B4, BAG6, C2, CALM1, CCHCR1, COG8, CSNK2B, DCLK2, EHMT2, GPANK1, GPR37, HLA-B, HLA-C, LRRC34, LRRIQ4, MPHOSPH6, MYNN, NAF1, NIP7, PARP1, PDF, PHTF1, POU5F1, PRRC2A, PSORS1C1, PTPN22, RBL1, RFWD3, RGS19, RTEL1, SAMHD1, SENP7, SLC44A4, SLK, STMN3, STUM, TERF2, TK1, TMED6, TNFRSF6B, TSPYL6, TYMS, VPS4A, ZFYVE1, ZNF257, ZNF676

Column: mmc2.xlsx-Table_S12-Unnamed_4
Caption: a calibrator sample or by quantifying against a standard curve, depending on the laboratory (**Table S1**)  Document S2. Tables S1–S18
Genes (8): ANKDD1A, BBOF1, CALM1, CARMIL1, PARP1, POT1, TERF2, TK1

Column: mmc2.xlsx-Table_S13-Unnamed_5
Caption: a calibrator sample or by quantifying against a standard curve, depending on the laboratory (**Table S1**)  Document S2. Tables S1–S18
Genes (12): ATF7IP, ATM, ATP8B4, BBOF1, DCAF4, LRRC34, MAGI3, MPHOSPH6, PARP1, TERF2, ZBTB46, ZNF208

Column: mmc2.xlsx-Table_S13-Unnamed_23
Caption: a calibrator sample or by quantifying against a standard curve, depending on the laboratory (**Table S1**)  Document S2. Tables S1–S18
Genes (17): ACTRT3, ATF7IP, ATP8B4, DCAF4, HOMER1, HSD17B2, LIN9, MPHOSPH6, PAPLN, PARP1, POGLUT3, RSBN1, SLC27A2, STUM, TENT2, ZBTB46, ZNF257

Column: mmc2.xlsx-Table_S14-Unnamed_5
Caption: a calibrator sample or by quantifying against a standard curve, depending on the laboratory (**Table S1**)  Document S2. Tables S1–S18
Genes (44): ACYP2, ANKDD1A, ASB13, ATF7IP, ATM, ATP8B4, CACNA1H, CALM1, CARMIL1, CD247, CDCA4, CEP295, COX6C, CSMD1, DCAF4, DCLK2, IFNL2, KRTAP10-4, LRRC34, MAGI3, MOB1B, MPHOSPH6, MROH8, NAF1, NMRK2, PARP1, POT1, PROKR2, PRRC2A, RFWD3, RTEL1, SENP7, SHISAL1, SMUG1, STMN3, TERF2, TERT, TK1, TYMS, UBE2D2, UNC13C, UNC80, ZBTB46, ZNF208

Column: mmc2.xlsx-Table_S14-Unnamed_7
Caption: a calibrator sample or by quantifying against a standard curve, depending on the laboratory (**Table S1**)  Document S2. Tables S1–S18
Genes (9): ATM, CSNK2B, NAF1, PARP1, POT1, RTEL1, STN1, TERF2, TERT

Column: mmc2.xlsx-Table_S14-Unnamed_8
Caption: a calibrator sample or by quantifying against a standard curve, depending on the laboratory (**Table S1**)  Document S2. Tables S1–S18
Genes (6): CEP295, MPHOSPH6, NAF1, RTEL1, SENP7, ZBTB46

Column: mmc2.xlsx-Table_S14-Unnamed_11
Caption: a calibrator sample or by quantifying against a standard curve, depending on the laboratory (**Table S1**)  Document S2. Tables S1–S18
Genes (8): BAG6, CALM1, COQ6, GPR37, MYNN, PARP1, SPG21, TK1

Column: mmc2.xlsx-Table_S14-Unnamed_13
Caption: a calibrator sample or by quantifying against a standard curve, depending on the laboratory (**Table S1**)  Document S2. Tables S1–S18
Genes (5): ATF7IP, DCAF4, RFWD3, SENP7, SMUG1

Column: mmc2.xlsx-Table_S14-Unnamed_14
Caption: a calibrator sample or by quantifying against a standard curve, depending on the laboratory (**Table S1**)  Document S2. Tables S1–S18
Genes (26): ANKDD1A, AP4B1, ATF7IP, ATM, ATP8B4, CALM1, CEP295, DCAF4, DCLK2, KRTAP10-4, MPHOSPH6, NAF1, PARP1, POT1, RFWD3, RTEL1, SENP7, SMUG1, STN1, TERF2, TERT, TK1, TSPYL6, TYMS, ZBTB46, ZNF257

Column: mmc2.xlsx-Table_S18-Unnamed_6
Caption: a calibrator sample or by quantifying against a standard curve, depending on the laboratory (**Table S1**)  Document S2. Tables S1–S18
Genes (8): ATM, LRRC34, MPHOSPH6, MROH8, SENP7, STN1, TERT, ZBTB46

Column: mmc2.xlsx-Table_S18-Unnamed_7
Caption: a calibrator sample or by quantifying against a standard curve, depending on the laboratory (**Table S1**)  Document S2. Tables S1–S18
Genes (7): ATM, MPHOSPH6, SAMHD1, SENP7, STN1, TERT, ZBTB46
